Gene lists read by software from the paper's tables and supplementary files (Rummagene). Names were converted to human gene symbols, whatever the organism studied; row order is not kept.

Genes (6): MSX1, NOG, PAX7, PKDCC, PTCH1, THADA
Column: fgene-09-00502.nxml--Candidate_Gene
Caption: involved in the etiology of NSCL/P that had significant effects on craniofacial morphology, namely rs74**2**  Discovery and meta-analysis results of significant SNPs in the most relevant segmentPAX7THADAPKDCCMSX1PTCH1NOG

Paper: PMC6210408
